Paper: PMC4999948
Gene lists read by software from the paper's tables and supplementary files (Rummagene). Names were converted to human gene symbols, whatever the organism studied; row order is not kept.

Column: srep32186-s1.xls-Supplymentary_Table_S8-Unnamed_5
Caption: Supplementary Table S5-S11
Genes (813): C6orf52, TAF2, CEP350, GCC2, KCNB1, TTC12, PRNP, KLHL31, PARN, SUCLG2, TESK2, MON2, UNC45B, CAST, HEATR5B, SMS, SEC31A, KIF20B, ATG2B, DIAPH1, WASHC5, HADHA, XPO4, VPS13A, EIF2AK3, ITCH, CAT, DNMBP, TBC1D7, GATA6, MED27, SLC7A8, IHO1, MPP3, RNF38, LAS1L, BIRC6, FERRY3, DENND5A, MAGED1, E2F1, PPID, ANK3, AKAP13, VAPB, UROS, YPEL1, RBBP7, EPC1, RLIG1, PRDM4, CPVL, ADGRE1, TBCD, EHF, OXA1L, GLOD4, RGS10, CENPF, EXT2, COQ10B, PRCP, TXLNB, C1orf115, FRMD6, FNDC1, L3MBTL2, SLC25A33, KIAA0753, PHF11, RAB9A, TRPS1, ANAPC10, TRPM6, FAM177B, VCAN, CTPS2, ITGA6, AZGP1, RBM6, GABBR1, ZBTB12, PAAF1, AMZ2, PROX1, HPS3, WDR93, FAF2, APOC3, RINT1, HKDC1, PHF20L1, WDTC1, KIF2C, ELAPOR2, GNPDA1, EPS8L3, PTPRC, BMP7, KCNN3, CTSW, FRS2, THRA, TRIM59, ABCA4, PIMREG, EPS15L1, ANGPTL2, LIN54, SYCP2, CALCOCO2, EEF2K, PLA2R1, PAK1, PEBP4, HTR7, CFTR, KIF1B, TTC21A, PTGIS, MED7, STXBP3, DUOXA2, CDH11, SEC61G, WLS, PKN2, TC2N, LPCAT2, INPP5F, SIM1, RGS22, BEST2, PIK3IP1, TPR, BCL2A1, MCUB, PSMA6, PAN3, ABCC2, ENPP2, DAB1, CTNNB1, AIG1, OSTN, SYT1, FXN, PWP1, SETX, SHPK, CNOT1, OGT, CEP43, PLPP1, EPAS1, ATG4A, CDH13, INSIG1, LARP6, SNTB1, MAP3K1, EI24, RGP1, RETSAT, FOXN3, SH3KBP1, CLEC12B, CSNK1G3, DMP1, NMT1, NEO1, USPL1, PRPF8, CEP295, SSPN, SUPV3L1, DDX6, MCHR1, FAT1, CRP, NFKB1, SULF1, ASPN, C6orf89, OSBPL1A, DLK1, BACH1, TRIP11, SPARCL1, CDKN2B, HTRA1, EDN3, KDM3B, GNAI3, ALB, EDC3, TTC17, SPATS2L, CEP162, TMEM154, CNOT2, PRPSAP1, EFNB2, DNAJC13, SORBS1, LACTB2, USP34, CASQ2, RMND1, HECW1, GMPR, DNAJC18, TSNAXIP1, HAL, POU2F1, NCAPG, EXOC5, ALG6, ASXL2, REL, ITM2B, GRK5, CD109, TTYH1, ARHGAP21, AKAP11, MPHOSPH8, AIDA, MAP2, ROR1, DNAJC1, SSTR2, NR3C1, ANKRD12, ALG14, MRPL24, PTPN9, SARAF, DSP, CAMK2D, NEIL3, TCERG1, ING3, MED14, TMEM14A, TMED7, ATP9A, NEXN, PRKG1, SPC25, ZFYVE26, PIK3AP1, SH3GL3, PFKFB4, TBC1D1, DCHS2, PLG, IL4, N4BP1, GLCE, ADHFE1, ATAD2, SCGN, LMAN2, SCP2, ANO5, ST8SIA4, ITGA8, HACD4, ATP13A3, ATF6, CTSH, TDRD7, RHOT1, RAE1, TGFBR3, AOAH, WRAP53, GALNT2, ACAN, CCNY, SIPA1L1, RBM17, MAP1B, USP8, GAS6, SLC1A3, HUWE1, KLHL28, NDUFS6, DOCK11, SGCB, CARMIL1, SGMS2, GRB10, TUT4, RIT1, ITGAL, MRPL3, RCAN3, ASH1L, SMG7, MYO1F, PFDN4, PPARG, MTRR, MYO7A, EGLN1, PPP1R14C, UEVLD, GLMN, ABCA5, SLC37A1, CHN2, UQCRC1, TXNL1, LDB1, ABHD6, DPM1, LMO3, FES, AASDH, SSR1, MRPL48, UBE2E2, ARHGAP24, DNAAF11, SGO2, ANO10, REPS2, VCL, JAML, MAP7D3, MLLT3, PRKAG1, PLEK2, CBL, DDX43, VANGL1, ZMYM4, AS3MT, ACOX1, QSER1, DEPDC5, GALK2, FEZ2, PDE7B, PPP2CA, STK25, FGF9, JAK1, EIF2S1, PIK3R3, AICDA, CYBB, BTBD7, CHAF1B, KLRF1, TNIP1, CCR9, LRCH2, DST, GPHN, ACADSB, SEL1L, DMD, ZNF217, TGFB2, NID1, DAPK1, SORL1, CLIC2, ZNF281, RASEF, ADAMTS16, CHD7, KARS1, ARID4B, SIK3, LYAR, PIKFYVE, FBXO32, TJP2, DDAH1, DPCD, HECTD1, HCRT, LARP4, SPATA6, MAP7D2, ARPC5, NSMAF, AKR1B1, TEAD4, ITGB8, SHQ1, PADI6, PRPF31, XPO7, NSD2, PDHX, FBXO22, AFF4, NUP98, EMSY, SNX31, EEIG2, CTR9, SYNE2, C19orf44, ACACA, CDKAL1, NOB1, AGL, GMDS, DNTTIP2, TRA2A, DHRS11, SF3A1, MSN, ERP44, A2M, GAB1, MACF1, FBP2, CHRAC1, ANGPTL7, ACE2, TMEM131, WDR70, DNAH8, PAIP1, EZH1, TMEM35A, UPB1, BRD10, PDGFD, BAIAP2L1, NAT10, PIR, IFT74, ECPAS, CROT, NR6A1, COG1, DLD, PTPN4, ADORA1, DTD1, ZNF395, CYP7A1, GTF2I, UFD1, ZCCHC7, CD44, DCT, CCN6, EFCAB6, KTN1, NIPBL, PAPOLG, GALNTL5, HR, STC2, KIF14, CACNB2, ENTPD4, CTTNBP2, PLCE1, CD4, MSR1, MBNL1, RCBTB2, CUBN, KLF5, RASGEF1A, CHSY1, XRN1, CCBE1, BCL11A, PSME3, SETD1B, F2RL1, RABGGTA, EML5, PLCB1, STAG2, AIMP2, MRPL35, SLC44A5, ARFIP1, POP4, PRKDC, EPHX2, ELP1, DPP8, ZNF474, KCNIP2, REPS1, SIRT3, MAN1C1, HADHB, EIF4E3, EBI3, PRKCA, SLC30A7, NCOA1, IRF2, SEC14L1, DMKN, DCPS, LEF1, SYNPO2, ADAM32, APIP, SARNP, ZNF568, AMFR, SPAG6, DOP1B, FHIP2A, ZC3H13, KLHL2, NPY, SCML2, RAB8B, UBE2D2, FYB1, TLR7, PDE4B, PPIG, YME1L1, ANGPT2, KIF24, ASAP2, RANBP17, CCDC42, NTRK3, ANO6, C8B, CCM2, PHTF1, DGUOK, METAP1, CCDC93, UCP2, MTREX, INTS6L, GRIA3, LMTK2, GK2, CRYGS, CWH43, WDR48, PRPS2, MED17, ASB11, ATP6V1C2, UXS1, ELF1, SPINK5, HK2, BCAS1, SRPX, SLC25A17, ATP2C2, CLIP1, MOXD1, WDFY3, RPAP1, POLR1E, C7, METTL8, DTNBP1, GPC3, MID2, NANS, AAGAB, EXPH5, SIGLEC5, NPC1, MCM9, EPHA4, PARP14, SLC39A9, UNC5B, HEXA, RALBP1, RGS12, MKLN1, ANXA2, PDLIM5, CETN2, PROM1, TNFSF13B, VPS13D, PCDH15, PHEX, BCAP31, ATP6V1C1, CYRIA, TGFB3, C1orf198, PSPH, USP19, PRKCQ, AGMAT, PRDX1, DEPDC1B, TRPC4, GRK4, DMXL2, SNX10, SSH1, ABLIM1, CSRP2, ZCCHC14, SNX19, VAMP4, CFAP300, GRIK2, MTFMT, MAOA, SERGEF, ABTB3, GOT1, COG7, TNF, LRRC1, SLC22A15, HSD17B3, SCD5, PGM1, MYCBP2, MIER2, ATM, FGF1, ZNF608, XDH, SS18, VTI1B, TAF1B, TUBA8, DARS1, POLB, PHF14, MED19, LMCD1, HCRTR2, ATP6V1H, KL, ATP6V0A4, UNC45A, ACOT9, FYN, CGA, EP300, CXCL17, FNBP1L, RIPOR2, STOX2, GOLGA5, GPT2, KYAT1, GATA3, CLK4, ASPM, DIAPH2, STRBP, NFYC, EPB41L3, ANKRD28, ADAM10, LAMC1, DNAJC21, FANCI, ZHX1, ZFAND6, NUP155, ALOX5AP, JMJD1C, CENPI, ACSBG2, DHRS7C, HS6ST2, ATP2C1, NFIB, ANXA4, SH2D1A, AP1G1, PRPF38B, SERPINA1, MTX1, LPAR2, FEM1B, SFI1, HADH, SLAMF1, RETREG1, ANLN, INVS, TMEM63A, RASAL2, EIF3K, MSRA, YTHDC2, GSK3B, PUM1, CYLD, CABLES1, LCP2, ESCO1, HOMER2, PLXNC1, WNK1, FAM149A, ADK, NAGS, SKAP1, MGAT4C, MAP2K5, GNPAT, RMND5B, BAZ2B, RAD51AP1, TBXAS1, VEGFB, CLASP2, LAMB3, GHRHR, EXT1, RCOR1, KRT20, CLCA1, HMGCLL1, ACAT2, ATE1, CNTN5, THAP9, BID, USP4, ATP2B1, ROCK2, ARSK, TSHZ2, ESYT2, SMYD2, PIP4P2, EFHC1, MINDY1, F13A1, EIF3D, PLCG1, DOP1A, PHACTR3, FRMD4B, TAF15, CTSK, ETS1, PARVG, INTS4, PMVK, TMED4, CDH6, MAGI3, STAT5B, RAB3GAP2, CRYBG3, GLB1L2, ZNHIT6, DCUN1D1, YPEL5, FN1, LRCH1, NCF4, ST6GALNAC2, GLRX3, WDR76, FMNL2, KIF23, WNK4, PTPN18, IBSP, BBS7, MDM2, GTF2H1, FAF1, CCDC90B, PLAAT1, NINL, CLIP4, MYL12B, CHCHD3, LONRF3, NRP1, MBD1, RAI14, MAPRE1, ODF2, MAN1A1, IGF1R, DCAF7, EIF3H, NENF, ENG, CPAMD8, SACK1B, XRCC4, COL4A2, PALS1, COL11A1, TAOK3, XRCC2
